Paper: PMC6311907
Source: Rummagene, which extracts columns of genes from supplementary tables. Genes are given as human symbols even where the study used another organism, and not in the table's order.

Column: 12918_2018_657_MOESM4_ESM.xlsx-10-no_kegg-geneID
Caption: ontology (GO) enrichment analysis and KEGG pathway enrichment analysis for these subnetworks using “clusterProfiler” [**4**]  GO:MF enrichment results of the subnetwork biomarkers. The enrichment of GO: MF is included. (XLSX 69 kb)
Genes (7): ACP5, ARRB2, CLU, DPP3, KEAP1, MAPK9, PIDD1

Column: 12918_2018_657_MOESM4_ESM.xlsx-6-4Mark_signalling_pathway-geneID
Genes (6): APLP1, FAS, HSPB1, LRIF1, MAPKAPK2, PPM1A
